Paper: PMC12880738
Gene lists read by software from the paper's tables and supplementary files (Rummagene). Names were converted to human gene symbols, whatever the organism studied; row order is not kept.

Column: HEM3-10-e70280.nxml-Table_1-Family_ID
Genes (9): F3, F10, F7, PIEZO1, ATP5PF, F5, F8, F2, SEC23B

Column: HEM3-10-e70280-s002.docx-1-Family_ID
Genes (7): F8, F10, F5, ATP5PF, F2, F3, F7
